Paper: PMC8751603
Gene lists read by software from the paper's tables and supplementary files (Rummagene). Names were converted to human gene symbols, whatever the organism studied; row order is not kept.

Column: aging-13-203791-s011.xlsx-ST_10-Supplementary_Table_10_Common_targets_of_different_SM_metabolite_sets
Caption: targets of all collected SMs (n = 1,023) and SM cocktails (n = 204) (**Supplementary Table 10**)
Genes (781): AASS, ABAT, ABCA4, ABCB1, ABCB11, ABCC1, ABCC3, ABCC4, ABCC5, ABCG1, ABCG2, ABHD12, ABHD12B, ABHD13, ABHD14A-ACY1, ABHD17A, ABHD17B, ABHD17C, ABL1, ABL2, ACACB, ACADM, ACADSB, ACHE, ACOT1, ACOT2, ACOT4, ACOT6, ACTA1, ACTA2, ACTB, ACTBL2, ACTC1, ACTL10, ACTL6A, ACTL6B, ACTL7A, ACTL7B, ACTL8, ACTL9, ACTR10, ACTR1A, ACTR1B, ACTR2, ACTR3, ACTR3B, ACTR3C, ACTR8, ACTRT1, ACTRT2, ACTRT3, ACVR1, ACY1, ADCY1, ADCY2, ADCY3, ADCY4, ADCY5, ADCY6, ADCY7, ADCY8, ADCY9, ADH1A, ADH1B, ADH4, ADH5, ADH6, ADH7, ADK, ADM, ADORA1, ADORA2A, ADORA2B, ADORA3, ADRB2, AGRN, AGT, AHCY, AHR, AIFM1, AKR1B1, AKR1B10, AKR1C3, AKT1, AKT2, ALB, ALDH1A1, ALDH1A2, ALDH1A3, ALDH3A1, ALDH5A1, ALKBH5, ALKBH7, ALOX12, ALOX15, ALOX15B, ALOX5, ALPL, ALPP, AMD1, ANXA1, AOC3, AOX1, APEX1, APOA1, APOA2, APOA4, APOB, APOC3, APOE, APP, AR, ARNT, ASPH, ATM, ATP5F1A, ATP5F1B, ATP5F1C, ATR, AURKB, AXL, B2M, BAAT, BAD, BAK1, BAX, BBOX1, BCL2, BCL2L1, BDNF, BID, BIRC3, BIRC5, BLK, BMP7, BMX, BRAF, BRSK1, BTG3, BTK, C5, CA2, CA4, CALCA, CASP3, CASP7, CASP8, CASP9, CAT, CAV1, CCL2, CCNA1, CCNA2, CCND1, CCNE1, CCNH, CDA, CDC25C, CDH1, CDK1, CDK2, CDK4, CDK5, CDKN1A, CDKN1B, CDKN2B, CEBPB, CEL, CES1, CES2, CES4A, CES5A, CETP, CFTR, CHEK1, CHEK2, CHUK, CKB, CLK3, CLPS, COL1A2, COMP, COMT, CRABP1, CRABP2, CS, CSF2, CSK, CSNK1D, CSNK1E, CSNK2A1, CSNK2A2, CTNNB1, CTSD, CXCL1, CXCL10, CXCL12, CXCL16, CXCL5, CXCL8, CYP11A1, CYP17A1, CYP1A1, CYP1A2, CYP26A1, CYP26B1, CYP26C1, CYP2A13, CYP2A6, CYP2A7, CYP2B6, CYP2C18, CYP2C19, CYP2C8, CYP2C9, CYP2D6, CYP2F1, CYP2J2, CYP2R1, CYP2S1, CYP3A4, CYP3A5, CYP3A7, CYP4A11, CYP4A22, CYP4B1, CYP4F11, CYP4F12, CYP4X1, CYP4Z1, DDR2, DGAT1, DHPS, DHRS4, DHRS4L2, DIABLO, DIO2, DNMT1, DNMT3B, DOT1L, DPYD, DRD4, DUSP1, DYRK1A, DYRK2, ECE1, EDN1, EEF2, EGF, EGFR, EGLN1, EHMT1, EIF2A, EIF2AK2, EIF4G1, EIF5A, EIF5A2, ELK1, EPHA1, EPHA10, EPHA2, EPHA3, EPHA4, EPHA5, EPHA6, EPHA7, EPHA8, EPHB1, EPHB2, EPHB3, EPHB4, EPX, ERBB2, ERBB3, ERBB4, ERN1, ERN2, ESR1, ESR2, ESRRA, ETHE1, F2, F3, F5, FAS, FBP1, FBP2, FCER2, FER, FES, FGF23, FGFR1, FGFR2, FGFR3, FGR, FKBP1A, FKBP1B, FKBP2, FKBP3, FKBP4, FLT1, FLT3, FLT4, FN1, FOS, FOSB, FOXO3, FTO, FXYD2, FYN, G6PD, GABRA1, GABRA2, GABRA5, GABRB1, GABRB2, GABRD, GABRE, GABRR1, GABRR2, GAK, GC, GCLM, GFUS, GLRA1, GNAL, GNAS, GPC1, GPC2, GPC3, GPC4, GPC5, GPC6, GPI, GPX1, GPX2, GRIN1, GRIN2A, GRIN2D, GRIN3A, GRK4, GRK6, GRK7, GRM2, GRM3, GRM5, GSK3B, GSR, GSS, GSTM1, GSTP1, GUCY1A1, GUCY1B1, GUCY2C, GUCY2D, GUCY2F, H2AX, H3-4, HAGH, HAGHL, HAL, HCK, HDAC1, HDAC2, HDAC3, HDAC6, HEXB, HIBCH, HIF1A, HIF1AN, HMGCR, HMOX1, HPGD, HPGDS, HRH1, HSD11B2, HSD17B1, HSD17B6, HSD3B1, HSD3B2, HSD3B7, HSF1, HSPA1A, HSPB1, HSPG2, HTR1B, HTR1E, HTR1F, HTR3A, HTR6, IFNG, IGF1, IGF1R, IKBKB, IL10, IL13, IL1B, IL2, IL2RA, IL4, IL6, INCENP, INS, IQCB1, ITK, JAK1, JAK2, JAK3, JUN, JUNB, JUND, KCNH2, KDM1A, KDM1B, KDM3B, KDM4A, KDM4C, KDM4D, KDM6A, KDM6B, KDM7A, KDM8, KDR, KIT, L1TD1, LACTB2, LCK, LCN2, LCP2, LDLR, LEP, LGALS3, LIPC, LPO, LRAT, LRP1, LRP2, LRP8, LRRK2, LTA4H, LTC4S, LTF, LYN, LYZ, MALT1, MAOA, MAOB, MAP1LC3B, MAP2K1, MAP2K2, MAP3K10, MAP3K11, MAP3K20, MAP3K7, MAP3K9, MAPK1, MAPK10, MAPK14, MAPK3, MAPK8, MAPK9, MARK2, MARK3, MARK4, MAT2B, MATK, MBD2, MBLAC2, MCL1, MERTK, MET, MGAT5, MIF, MLH1, MME, MMP1, MMP13, MMP2, MMP9, MNAT1, MPO, MSH2, MTAP, MTOR, MYH1, MYH11, MYH15, MYH2, MYH4, MYH7, MYH7B, MYH8, MYH9, MYLK, MYLK2, MYO10, MYO15A, MYO18A, MYO18B, MYO1C, MYO1D, MYO1E, MYO1F, MYO1G, MYO1H, MYO3A, MYO3B, MYO5A, MYO5B, MYO5C, MYO6, MYO7A, MYO9A, NAMPT, NCOA3, NCOR1, NFE2L2, NFKB1, NFKBIA, NFKBIB, NOS2, NOS3, NOTCH1, NPR1, NPR2, NPR3, NQO1, NQO2, NR1I2, NR1I3, NSDHL, NT5E, NTRK1, NTRK2, NTRK3, ODC1, OGDH, OGFOD1, OLR1, OPN1LW, OPN1MW2, OPN1SW, PAEP, PAK2, PAOX, PARP1, PCNA, PDCD4, PDE2A, PDE3B, PDE4B, PDE4C, PDE4D, PDE5A, PDE6G, PDE7A, PDE8A, PDE9A, PDGFRA, PDGFRB, PDPK1, PER2, PEX19, PFKFB1, PFKFB2, PFKFB3, PFKFB4, PFKL, PFKM, PFKP, PGD, PHF2, PHF8, PIK3C2A, PIK3C2B, PIK3C3, PIK3CA, PIK3CB, PIK3CD, PIK3CG, PIM1, PIN1, PKLR, PKM, PLA2G2A, PLA2G2E, PLAT, PLAU, PLB1, PLCB1, PLCG1, PNKD, PNLIP, PNP, PNPLA4, POLG, POMC, PON1, POR, POTEE, POTEF, POTEI, POTEJ, PPARA, PPARG, PPARGC1A, PPIA, PPP2CA, PPP2R5D, PRDX2, PRKAA1, PRKAA2, PRKCA, PRKCB, PRKCD, PRKDC, PRL, PTEN, PTGS1, PTGS2, PTK2, PTK6, PTPN6, PTRH1, PXDN, PXDNL, PXN, PYGB, PYGL, PYGM, RAF1, RARA, RARB, RASIP1, RB1, RBKS, RBL2, RBP1, RBP2, RBP4, RBP5, RDH10, RDH11, RDH12, RDH13, RDH14, RDH16, RDH5, RELA, REN, RET, RETSAT, RHO, RIOX2, RIPK2, RLBP1, RNASEL, RORA, ROS1, RPE65, RPS6KA1, RPS6KA2, RPS6KA3, RPS6KA6, RPS6KB1, RPS6KB2, RXRA, RXRB, RYR1, SAT1, SAT2, SCN1A, SCN4A, SDC1, SDC2, SDC3, SDC4, SDHA, SDR16C5, SDR42E1, SERPINA1, SERPIND1, SERPINE1, SGK1, SIK1, SIK2, SIRT1, SIRT3, SLC22A1, SLC2A1, SLC2A2, SLK, SMAD1, SMAD2, SMAD3, SMC1A, SMG1, SMOX, SMS, SNCA, SOD2, SOX17, SP1, SPHK1, SRC, SREBF2, SRM, SRMS, SSTR1, STAT1, STAT3, STK10, STK11, STK17B, STS, SULT1A1, SULT1A2, SULT1A3, SULT1B1, SULT1E1, SYK, TBK1, TEC, TF, TGFA, TGFB1, TGFB2, TGFBR1, TGFBR2, TGM2, THBS1, THBS2, THBS3, THBS4, TIGAR, TLR4, TNF, TNFRSF10B, TNFSF10, TNK2, TNKS2, TOP1, TOP2A, TP53, TPO, TTR, TUFM, TXK, TXNRD1, TYK2, TYMS, TYR, UGT1A1, UGT1A10, UGT1A3, UGT1A4, UGT1A5, UGT1A6, UGT1A7, UGT1A8, UGT1A9, UGT2A3, UGT2B10, UGT2B11, UGT2B15, UGT2B17, UGT2B28, UGT2B4, UGT2B7, UGT3A1, UGT3A2, UGT8, VEGFA, WEE1, WEE2, WNK2, XBP1, XDH, YARS1, YES1, ZAP70

Column: aging-13-203791-s011.xlsx-ST_10-Unnamed_3
Caption: targets of all collected SMs (n = 1,023) and SM cocktails (n = 204) (**Supplementary Table 10**)
Genes (131): ABAT, ABCB1, ABCC1, ACADM, ACADSB, ACHE, ADCY1, ADCY2, ADCY3, ADCY4, ADCY5, ADCY6, ADCY7, ADCY8, ADCY9, ADRB2, AHCY, AHR, AKT1, ALDH5A1, ALPP, APEX1, AR, ATR, BCL2, BCL2L1, BID, BIRC5, BMP7, BTG3, CASP3, CASP8, CASP9, CCND1, CDA, CDH1, CDK1, CDKN1A, CDKN2B, CES1, COL1A2, CSNK2A1, CTNNB1, CXCL12, CXCL5, CYP1A1, CYP2A6, CYP2B6, CYP2C9, CYP46A1, DNMT1, DNMT3B, DOT1L, DPYD, DUSP1, ELK1, EPHA1, ESR1, ESR2, ESRRA, F2, F3, FBP1, GNAL, GNAS, GSK3B, GSTP1, GUCY1A1, GUCY1B1, GUCY2C, GUCY2D, GUCY2F, H2AX, H3-4, HDAC1, HDAC2, HDAC3, HDAC6, HPGDS, HRH1, HSD3B2, IFNG, JAK2, KDM4A, L1TD1, LEP, LYZ, MAOA, MAOB, MAP1LC3B, MAP2K1, MAPK1, MAPK3, MBD2, MLH1, MSH2, NPR1, NPR2, NPR3, NQO1, OGDH, PARP1, PEX19, PIK3CA, PLA2G2A, POLG, PRSS1, PTEN, PTPN6, RARA, RARB, RB1, RBP1, RELA, ROS1, RXRA, SCN1A, SCN4A, SNCA, SOX17, SP1, STAT1, STAT3, STS, TGFBR1, TGFBR2, TLR4, TP53, TYMS, UGT1A6, UGT2B7

Column: aging-13-203791-s011.xlsx-ST_10-Unnamed_6
Caption: targets of all collected SMs (n = 1,023) and SM cocktails (n = 204) (**Supplementary Table 10**)
Genes (42): ABCB1, AKT1, BCL2, CASP3, CASP8, CASP9, CCND1, CEBPA, CES1, CREB1, CTNNB1, CYP1A1, CYP2A6, CYP2B6, CYP2C9, FBP1, H3-4, HDAC1, IFNG, IRF1, MAOA, MAOB, MAP2K1, MAPK1, MAPK3, NR1H4, PARP1, RARA, RARB, RARG, RB1, RBP1, RXRA, SOX17, SP1, STAT1, STS, TERT, TP53, UGT1A6, UGT2B7, WIF1

Column: aging-13-203791-s010.xlsx-Nodes-Unnamed_1
Caption: the text and Methods. For all the nodes and edges in the network see **Supplementary Table 9**
Genes (986): AAK1, AASS, ABAT, ABCA4, ABCB1, ABCB11, ABCC1, ABCC3, ABCC4, ABCC5, ABCG1, ABCG2, ABHD12, ABHD12B, ABHD17A, ABHD17B, ABHD17C, ABL1, ABL2, ACACB, ACADM, ACADSB, ACHE, ACOT1, ACOT2, ACOT4, ACOT6, ACTA1, ACTA2, ACTB, ACTBL2, ACTC1, ACTL6A, ACTL6B, ACTL7A, ACTL7B, ACTL8, ACTR10, ACTR1A, ACTR1B, ACTR2, ACTR3, ACTR3B, ACTR3C, ACTR8, ACTRT1, ACVR1, ACVR1B, ACVR1C, ACVR2A, ACVRL1, ACY1, ADCY1, ADCY2, ADCY3, ADCY4, ADCY5, ADCY6, ADCY7, ADCY8, ADCY9, ADH1A, ADH1B, ADH4, ADH5, ADH6, ADH7, ADM, ADORA1, ADORA2A, ADORA2B, ADORA3, ADRB2, AGRN, AGT, AGTRAP, AHCY, AHR, AHSG, AIFM1, AKR1B1, AKR1B10, AKR1C3, AKT1, AKT2, ALB, ALDH1A1, ALDH1A2, ALDH1A3, ALDH3A1, ALDH5A1, ALKBH5, ALKBH7, ALOX12, ALOX15, ALOX15B, ALOX5, ALPL, ALPP, AMD1, ANGPT1, ANGPT2, ANXA1, ANXA3, AOC3, AOX1, APAF1, APC, APEX1, APLP1, APLP2, APOA1, APOA2, APOA4, APOB, APOC3, APOE, APP, AR, ARL6IP5, ARNT, ASPH, ATF1, ATF2, ATF6, ATM, ATP5F1A, ATP5F1B, ATP5F1C, ATR, AURKA, AURKB, AURKC, AXL, B2M, BAAT, BAD, BAK1, BAX, BBOX1, BCL2, BCL2L1, BCL2L11, BCR, BGLAP, BID, BIRC3, BIRC5, BLK, BMP2K, BMP7, BMPR1B, BMX, BNIP3, BRAF, BRSK1, BTG3, BTK, C5, CA2, CA4, CALCA, CAMKK1, CAMKK2, CASP10, CASP2, CASP3, CASP4, CASP6, CASP7, CASP8, CASP9, CAT, CAV1, CCL11, CCL2, CCNA1, CCNA2, CCND1, CCND2, CCND3, CCNE1, CCNH, CD164L2, CD28, CDA, CDC25C, CDH1, CDH13, CDK1, CDK16, CDK2, CDK4, CDK5, CDK6, CDK9, CDKN1A, CDKN1B, CDKN2B, CDX2, CEBPA, CEBPB, CEL, CES1, CES2, CES4A, CETP, CFLAR, CFTR, CGB3, CHEK1, CHEK2, CHUK, CIDEA, CKB, CLDN6, CLK2, CLK3, CLK4, CLPS, CLU, COL1A2, COMP, COMT, CRABP1, CRABP2, CREB1, CRKL, CS, CSF1R, CSF2, CSK, CSNK1A1, CSNK1D, CSNK1E, CSNK2A1, CSNK2A2, CTAG1B, CTNNB1, CTSD, CXCL1, CXCL10, CXCL12, CXCL14, CXCL16, CXCL5, CXCL8, CYP11A1, CYP17A1, CYP1A1, CYP1A2, CYP26A1, CYP26B1, CYP2A13, CYP2A6, CYP2A7, CYP2B6, CYP2C18, CYP2C19, CYP2C8, CYP2C9, CYP2D6, CYP2J2, CYP2S1, CYP3A4, CYP3A5, CYP3A7, CYP4A11, CYP4A22, CYP4B1, CYP4F11, CYP4F12, CYP4X1, DAPK1, DDR1, DDR2, DFFA, DGAT1, DHPS, DHRS4, DHRS4L2, DIABLO, DIO2, DKK1, DLK1, DNMT1, DNMT3B, DOT1L, DPYD, DRD4, DUSP1, DYRK1A, DYRK2, ECE1, EDN1, EEF2, EGF, EGFR, EGLN1, EHMT1, EHMT2, EIF2A, EIF2AK2, EIF2AK3, EIF2S1, EIF4EBP1, EIF4G1, EIF5A, EIF5A2, ELK1, ENOX2, EPHA1, EPHA10, EPHA2, EPHA3, EPHA4, EPHA5, EPHA6, EPHA7, EPHA8, EPHB1, EPHB2, EPHB3, EPHB4, EPX, ERBB2, ERBB3, ERBB4, ERG, ERN1, ERN2, ESR1, ESR2, ESRRA, ESRRG, ETHE1, ETV4, F2, F3, F5, FADD, FAS, FASLG, FBP1, FBP2, FCER2, FCN2, FER, FES, FGF23, FGFR1, FGFR2, FGFR3, FGR, FIP1L1, FKBP1A, FKBP1B, FKBP2, FKBP3, FKBP4, FLT1, FLT3, FLT4, FN1, FOS, FOSB, FOXO1, FOXO3, FOXO4, FSHB, FTO, FYN, G6PD, GABRA1, GABRA2, GABRA5, GABRB1, GABRB2, GABRD, GABRE, GABRR1, GADD45A, GAK, GC, GCLM, GDNF, GFUS, GLI1, GNAL, GNAS, GPC1, GPC3, GPC4, GPC5, GPC6, GPI, GPRC5A, GPX1, GPX2, GRIN1, GRIN2A, GRIN2D, GRIN3A, GRK4, GRK6, GRK7, GRM2, GRM3, GRM5, GRN, GSK3A, GSK3B, GSR, GSS, GSTM1, GSTP1, GUCY1A1, GUCY1B1, GUCY2C, GUCY2D, GUCY2F, H2AX, H3-4, H4C16, HAGH, HAGHL, HAL, HASPIN, HCK, HDAC1, HDAC10, HDAC11, HDAC2, HDAC3, HDAC4, HDAC5, HDAC6, HDAC7, HDAC8, HDAC9, HEXB, HGF, HIBCH, HIF1A, HIF1AN, HMGCR, HMOX1, HNF4A, HOXD3, HPGD, HPGDS, HRH1, HSD11B2, HSD17B1, HSD17B6, HSD3B1, HSD3B2, HSD3B7, HSF1, HSPA1A, HSPA9, HSPB1, HSPG2, HTR1B, HTR1E, HTR3A, HTR6, IFNG, IGF1, IGF1R, IGF2, IGFBP1, IKBKB, IL10, IL1B, IL2, IL24, IL2RA, IL4, IL5, IL6, INCENP, INS, IQCB1, IRAK1, IRAK4, IRF1, IRS1, ITK, JAK1, JAK2, JAK3, JUN, JUNB, JUND, KARS1, KCNH2, KDM1A, KDM1B, KDM3B, KDM4A, KDM4C, KDM4D, KDM5A, KDM5B, KDM5C, KDM6A, KDM6B, KDM7A, KDM8, KDR, KIR2DL1, KIR2DL3, KIR2DL4, KIR3DL1, KIT, L1TD1, LACTB2, LCK, LCN2, LCP2, LDLR, LEP, LGALS3, LIMK1, LIMK2, LIPC, LMNA, LMNB1, LPO, LRAT, LRP1, LRP2, LRP8, LRRK2, LTA4H, LTC4S, LTF, LYN, LYZ, MAGEA1, MAGEA3, MAL, MALT1, MAOA, MAOB, MAP1LC3B, MAP2K1, MAP2K2, MAP2K5, MAP3K10, MAP3K11, MAP3K19, MAP3K20, MAP3K3, MAP3K5, MAP3K7, MAP3K9, MAP4K2, MAP4K4, MAP4K5, MAPK1, MAPK10, MAPK14, MAPK3, MAPK8, MAPK8IP1, MAPK9, MARK2, MARK3, MARK4, MAT2B, MATK, MBD2, MBLAC2, MCL1, MELK, MERTK, MET, MGAT5, MGMT, MIF, MINK1, MLH1, MME, MMP1, MMP13, MMP2, MMP9, MNAT1, MPO, MSH2, MT3, MTOR, MYD88, MYF6, MYH1, MYH11, MYH15, MYH2, MYH4, MYH7, MYH7B, MYH8, MYH9, MYLK, MYLK2, MYO10, MYO15A, MYO18A, MYO18B, MYO1C, MYO1D, MYO1E, MYO1F, MYO1G, MYO3A, MYO3B, MYO5A, MYO5B, MYO5C, MYO6, MYO7A, MYO9A, MYT1, NAMPT, NANOG, NBN, NCOA3, NCOR1, NEK11, NFE2L2, NFKB1, NFKBIA, NFKBIB, NLK, NOS2, NOS3, NOTCH1, NPM1, NPM2, NPR1, NPR2, NPR3, NQO1, NQO2, NR0B1, NR1H2, NR1H3, NR1H4, NR1I2, NR1I3, NR3C1, NR3C2, NR6A1, NSDHL, NT5E, NTRK1, NTRK2, NTRK3, NUAK1, ODC1, OGDH, OGFOD1, OLR1, OPN1LW, PAEP, PAK1, PAK2, PAOX, PARP1, PCNA, PDCD4, PDCD5, PDE2A, PDE3B, PDE4B, PDE4C, PDE4D, PDE5A, PDE6G, PDE7A, PDE8A, PDE9A, PDGFB, PDGFRA, PDGFRB, PDPK1, PER2, PEX19, PFKFB1, PFKFB2, PFKFB3, PFKFB4, PFKL, PFKM, PFKP, PGD, PGR, PHF2, PHF8, PHKG1, PHKG2, PHOX2B, PIK3C2A, PIK3C2B, PIK3C3, PIK3CA, PIK3CB, PIK3CD, PIK3CG, PIM1, PIN1, PKLR, PKM, PKMYT1, PLA2G2A, PLA2G2E, PLAT, PLAU, PLB1, PLCB1, PLCG1, PMEPA1, PML, PNKD, PNLIP, PNPLA4, POLDIP3, POLG, POMC, PON1, POR, POTEE, POTEF, POTEI, POTEJ, PPARA, PPARG, PPARGC1A, PPIA, PPP2CA, PPP2R5D, PRAME, PRDX2, PRKAA1, PRKAA2, PRKCA, PRKCB, PRKCD, PRKCZ, PRKD1, PRKD3, PRKDC, PRL, PSEN2, PTEN, PTGS1, PTGS2, PTK2, PTK6, PTPN6, PTRH1, PXDN, PXDNL, PXN, PYGB, PYGL, PYGM, RAB13, RAF1, RAP1GAP, RARA, RARB, RARG, RASIP1, RASSF1, RB1, RBL2, RBP1, RBP2, RBP4, RBP5, RDH10, RDH11, RDH12, RDH13, RDH14, RDH16, RDH5, RELA, REN, REST, RET, RETSAT, RHEB, RHO, RIN1, RIOX2, RIPK2, RLBP1, RNASEL, ROCK2, RORA, RORB, RORC, ROS1, RPE65, RPS6, RPS6KA1, RPS6KA2, RPS6KA3, RPS6KA6, RPS6KB1, RPS6KB2, RPTOR, RXRA, RXRB, RXRG, RYR1, SAT1, SAT2, SCARA3, SCG2, SCGB3A1, SCN1A, SCN3A, SCN4A, SCN5A, SCN8A, SDC1, SDC2, SDC3, SDC4, SDHA, SDR16C5, SDR42E1, SERPINA1, SERPINB5, SERPIND1, SERPINE1, SFRP1, SFRP2, SFRP5, SGK1, SIK1, SIK2, SIRT1, SIRT3, SIRT5, SIX1, SKP2, SLC22A1, SLC25A4, SLC25A6, SLC2A1, SLC2A2, SLC39A6, SLC7A11, SLK, SMAD1, SMAD2, SMAD3, SMAD5, SMAD9, SMC1A, SMG1, SMOX, SMS, SNAI1, SNCA, SOCS1, SOCS3, SOD2, SOX15, SOX17, SP1, SPHK1, SPTAN1, SRC, SREBF1, SREBF2, SRM, SRMS, SRPK2, SSTR1, STAT1, STAT3, STAT5B, STK10, STK11, STK17A, STK17B, STK3, STK36, STK4, STRA6, STS, SULT1A1, SULT1A2, SULT1A3, SULT1B1, SULT1C2, SULT1E1, SYK, TBK1, TEC, TERT, TESK1, TET2, TF, TFAP2A, TFAP2C, TFPI2, TGFA, TGFB1, TGFB2, TGFBR1, TGFBR2, TGM2, THBS1, THBS2, THBS3, THBS4, TIGAR, TLR2, TLR4, TNF, TNFRSF10A, TNFRSF10B, TNFSF10, TNK2, TNKS2, TOP1, TOP2A, TP53, TP63, TP73, TRIM16, TRIM28, TRIM54, TSC2, TSSK1B, TTK, TTR, TUFM, TXK, TXNRD1, TYK2, TYMS, TYR, UGT1A1, UGT1A10, UGT1A4, UGT1A6, UGT1A7, UGT1A9, UGT2A3, UGT2B10, UGT2B11, UGT2B15, UGT2B28, UGT2B4, UGT2B7, UGT3A1, UGT3A2, UGT8, ULK1, ULK3, VASP, VDR, VEGFA, VMP1, WEE1, WEE2, WIF1, WNK2, XAB2, XAF1, XBP1, XDH, YARS1, YARS2, YES1, YY2, ZAP70

Column: aging-13-203791-s010.xlsx-Edges-Unnamed_10
Caption: the text and Methods. For all the nodes and edges in the network see **Supplementary Table 9**
Genes (717): AAK1, AASS, ABAT, ABCB1, ABCC1, ABCC3, ABCC5, ABL1, ABL2, ACADM, ACADSB, ACOT1, ACOT2, ACTA1, ACTA2, ACTB, ACTBL2, ACTC1, ACTL6A, ACTL6B, ACTL7A, ACTL7B, ACTR10, ACTR1A, ACTR1B, ACTR2, ACTR3, ACTR3B, ACTR8, ACVR1, ACVR1B, ACVR2A, ACVRL1, ACY1, ADA, ADCY2, ADH1A, ADH1B, ADH4, ADH5, ADORA1, ADRB2, AHCY, AHCYL1, AHCYL2, AHR, AHSG, AIFM1, AKR1B10, AKT1, AKT2, ALB, ALKBH7, ALOX12, ALOX15, ALOX5, ALPL, ANGPT2, ANXA1, ANXA3, AOX1, APAF1, APC, APEX1, APOA1, APOA2, APOB, APOE, APP, AR, ARNT, ASPH, ATF1, ATF2, ATF6, ATM, ATP5F1A, ATP5F1B, ATP5F1C, ATR, AURKA, AURKB, AURKC, AXL, BAD, BAK1, BAX, BBOX1, BCAR1, BCL2, BCL2L1, BCL2L11, BCR, BID, BIRC3, BIRC5, BLK, BMP7, BMPR1B, BMX, BNIP3, BRAF, BRSK1, BTG3, BTK, CA4, CAMKK1, CAMKK2, CASP10, CASP2, CASP3, CASP4, CASP6, CASP7, CASP8, CASP9, CAT, CAV1, CCL2, CCNA1, CCNA2, CCND1, CCND2, CCND3, CCNE1, CCNH, CD28, CDA, CDC25C, CDH1, CDH13, CDK1, CDK16, CDK2, CDK4, CDK5, CDK6, CDK9, CDKN1A, CDKN1B, CDKN2B, CDX2, CEBPA, CEBPB, CEL, CFLAR, CFTR, CHEK1, CHEK2, CHUK, CKB, CLK1, CLK2, CLK3, CLK4, CLU, COL1A2, COMT, CRABP2, CREB1, CRKL, CS, CSF1R, CSF2, CSK, CSNK1A1, CSNK1D, CSNK1E, CSNK1G1, CSNK1G2, CSNK1G3, CSNK2A1, CSNK2A2, CTNNB1, CTSD, CXCL14, CXCL16, CXCL8, CYP1A1, CYP1A2, CYP2A6, CYP2A7, CYP2B6, CYP2C18, CYP2C8, CYP2C9, CYP2D6, CYP2S1, CYP3A4, CYP3A5, CYP4A22, CYP4B1, CYP4F12, DAPK1, DDR1, DDR2, DFFA, DHPS, DHRS4L2, DIABLO, DKK1, DLK1, DNMT1, DNMT3B, DOT1L, DUSP1, DYRK1A, DYRK2, ECE1, EEF2, EGF, EGFR, EGLN1, EHMT1, EHMT2, EIF2A, EIF2AK2, EIF2AK3, EIF2S1, EIF4EBP1, EIF5A2, ELK1, EPHA1, EPHA2, EPHA3, EPHA4, EPHA5, EPHA7, EPHA8, EPHB2, EPHB4, ERBB2, ERBB3, ERBB4, ERG, ERN1, ESR1, ESR2, ESRRA, ESRRG, ETHE1, ETV4, F2, F3, FADD, FAS, FASLG, FBP1, FBP2, FER, FES, FGF23, FGFR1, FGFR2, FGFR3, FGR, FIP1L1, FKBP1A, FKBP2, FKBP3, FKBP4, FLT1, FLT3, FLT4, FN1, FOS, FOXO1, FOXO3, FOXO4, FTO, FYN, G6PD, GABRA1, GABRD, GABRE, GABRR1, GADD45A, GAK, GC, GDNF, GFUS, GLI1, GNAS, GPC1, GPC4, GPX1, GPX2, GRIN1, GRIN2A, GRK6, GRN, GSK3A, GSK3B, GSR, GSTM1, GSTP1, GUCY1A1, GUCY1B1, H2AX, H3-4, HAGH, HASPIN, HCK, HDAC1, HDAC10, HDAC11, HDAC2, HDAC3, HDAC4, HDAC5, HDAC6, HDAC7, HDAC8, HDAC9, HEXB, HGF, HIF1A, HIF1AN, HMOX1, HNF4A, HPGD, HPGDS, HSD3B2, HSD3B7, HSF1, HSPA1A, HSPA9, HSPB1, HSPG2, HTR1E, HTR3A, HTR6, IGF1R, IGF2, IGFBP1, IKBKB, IL1B, IL24, IL6, INCENP, INS, IQCB1, IRAK1, IRAK4, IRF1, IRS1, ITGB1, ITK, JAK1, JAK2, JAK3, JUN, JUNB, JUND, KARS1, KCNH2, KDM1A, KDM1B, KDM3B, KDM4A, KDM4C, KDM4D, KDM5A, KDM5B, KDM5C, KDM6A, KDM6B, KDR, KIR2DL3, KIR3DL1, KIT, L1TD1, LACTB2, LCK, LCP2, LGALS3, LIMK1, LIMK2, LMNA, LMNB1, LRP1, LRP2, LRP8, LRRK2, LTA4H, LTC4S, LTF, LYN, MAGEA1, MAGEA3, MAL, MALT1, MAOA, MAP1LC3B, MAP2K1, MAP2K2, MAP2K5, MAP3K10, MAP3K11, MAP3K3, MAP3K5, MAP3K7, MAP4K2, MAP4K4, MAP4K5, MAPK1, MAPK10, MAPK14, MAPK3, MAPK8, MAPK8IP1, MAPK9, MARK2, MARK3, MARK4, MAT2B, MATK, MBD2, MBLAC2, MCL1, MELK, MERTK, MET, MGMT, MIF, MINK1, MLH1, MME, MMP2, MMP9, MNAT1, MSH2, MTOR, MYD88, MYF6, MYH11, MYH7, MYH7B, MYH9, MYLK, MYO18A, MYO1C, MYO1E, MYO5A, MYO5B, MYO5C, MYO6, MYO7A, MYT1, NAMPT, NANOG, NBN, NCOA3, NCOR1, NEK11, NFE2L2, NFKB1, NFKBIA, NFKBIB, NLK, NOS2, NOS3, NOTCH1, NPM1, NPM2, NQO1, NR0B1, NR1H2, NR1H3, NR1H4, NR1I2, NR1I3, NR3C1, NR3C2, NSDHL, NT5E, NTRK1, NTRK2, NTRK3, NUAK1, OGFOD1, OLR1, PAEP, PAK1, PAK2, PARP1, PCNA, PDCD4, PDCD5, PDE4D, PDE6G, PDE9A, PDGFB, PDGFRA, PDGFRB, PDPK1, PER2, PEX19, PFKFB1, PFKFB2, PFKFB3, PFKL, PFKM, PFKP, PGD, PGR, PHF8, PHKG2, PIK3C2A, PIK3C2B, PIK3C3, PIK3CA, PIK3CB, PIK3CD, PIK3CG, PIM1, PIN1, PKLR, PKM, PKMYT1, PKN1, PLA2G2A, PLAT, PLAU, PLB1, PLCG1, PML, PNKD, PNPLA4, POLDIP3, POMC, PON1, POR, POTEF, PPARA, PPARG, PPARGC1A, PPIA, PPP2CA, PPP2R5D, PRAME, PRDX2, PRKAA1, PRKAA2, PRKCA, PRKCB, PRKCD, PRKCE, PRKCH, PRKCQ, PRKCZ, PRKD1, PRKDC, PSEN2, PTEN, PTGS1, PTGS2, PTK2, PTK6, PTPN6, PXDN, PXDNL, PXN, PYGB, PYGL, RAF1, RARA, RARB, RARG, RASSF1, RB1, RBL2, RBP1, RBP4, RDH11, RELA, REN, REST, RET, RETSAT, RHEB, RIN1, RIOX2, RIPK2, RLBP1, RORA, RORB, RORC, ROS1, RPS6, RPS6KA1, RPS6KA2, RPS6KA3, RPS6KA6, RPS6KB1, RPS6KB2, RPTOR, RXRA, RXRB, RXRG, RYR1, SAT1, SAT2, SCARA3, SDC1, SDC2, SDC3, SDHA, SERPINB5, SERPIND1, SERPINE1, SFRP2, SGK1, SIK1, SIK2, SIRT1, SIRT2, SIRT3, SIRT5, SIX1, SKP2, SLC25A4, SLC25A6, SLC2A2, SMAD1, SMAD2, SMAD3, SMAD5, SMAD9, SMC1A, SMG1, SMOX, SNAI1, SNCA, SOCS1, SOCS3, SOD2, SP1, SPHK1, SPTAN1, SRC, SREBF1, SREBF2, SRMS, SRPK2, STAT1, STAT3, STAT5B, STK11, STK17B, STK24, STK3, STK4, SULT1A1, SULT1A2, SULT1A3, SULT1C2, SULT1E1, SYK, TBK1, TEC, TERT, TET2, TF, TFAP2A, TFAP2C, TGFA, TGFB1, TGFB2, TGFBR1, TGFBR2, TGM2, THBS1, THBS2, THBS3, TIGAR, TLR2, TLR4, TNF, TNFRSF10A, TNFRSF10B, TNFSF10, TNK2, TNKS2, TOP1, TOP2A, TP53, TP63, TP73, TRIM16, TRIM28, TRIM54, TSC2, TSSK1B, TTK, TTR, TUFM, TXNRD1, TYK2, TYMS, UGT1A1, UGT1A10, UGT1A6, UGT1A9, UGT2A3, UGT2B7, ULK1, VASP, VDR, VEGFA, WEE1, WNK2, XAF1, XBP1, YARS1, YES1, ZAP70

Column: aging-13-203791-s010.xlsx-Edges-Unnamed_11
Caption: the text and Methods. For all the nodes and edges in the network see **Supplementary Table 9**
Genes (776): AAK1, ABAT, ABCB1, ABCC1, ABCC3, ABCC4, ABCG2, ABHD12, ABHD17A, ABL1, ABL2, ACACB, ACADM, ACADSB, ACHE, ACOT1, ACOT2, ACTA1, ACTA2, ACTB, ACTBL2, ACTC1, ACTL6A, ACTL6B, ACTL8, ACTR10, ACTR1A, ACTR1B, ACTR2, ACTR3, ACTR3B, ACTR8, ACTRT1, ACVR1, ACVR1B, ACVR2A, ACVRL1, ACY1, ADCY2, ADCY3, ADCY4, ADCY5, ADCY6, ADCY8, ADCY9, ADH5, ADORA1, ADORA2A, ADRB2, AGRN, AGT, AGTRAP, AHCY, AHCYL1, AHCYL2, AHR, AHSG, AIFM1, AKR1B1, AKR1B10, AKR1C3, AKT1, AKT2, ALB, ALDH1A1, ALDH1A3, ALDH5A1, ALKBH5, ALKBH7, ALOX12, ALOX15B, ALOX5, ALPL, AMD1, AMPD2, AMPD3, ANGPT1, ANGPT2, ANXA1, ANXA3, AOC3, APAF1, APC, APEX1, APLP1, APLP2, APOA1, APOA2, APOA4, APOB, APOC3, APOE, APP, AR, ARL6IP5, ARNT, ASPH, ATF1, ATF2, ATF6, ATM, ATP5F1A, ATP5F1B, ATP5F1C, ATR, AURKA, AURKB, AURKC, AXL, B2M, BAD, BAK1, BAX, BCAR1, BCL2, BCL2L1, BCL2L11, BCR, BID, BIRC3, BIRC5, BLK, BMP2K, BMP7, BMPR1B, BMX, BNIP3, BRAF, BRSK1, BTK, C5, CA2, CALCA, CAMKK2, CASP10, CASP2, CASP3, CASP4, CASP6, CASP7, CASP8, CASP9, CAT, CAV1, CCNA1, CCNA2, CCND1, CCND2, CCND3, CCNE1, CCNH, CDA, CDC25C, CDH1, CDH13, CDK1, CDK16, CDK2, CDK4, CDK5, CDK6, CDK9, CDKN1A, CDKN1B, CDKN2B, CDX2, CEBPA, CEBPB, CES2, CES4A, CETP, CFLAR, CFTR, CHEK1, CHEK2, CHUK, CKB, CLK1, CLK3, CLU, COL1A2, COMT, CRABP1, CRABP2, CREB1, CRKL, CRTC2, CS, CSF1R, CSK, CSNK1A1, CSNK1D, CSNK1E, CSNK1G1, CSNK1G2, CSNK1G3, CSNK2A1, CSNK2A2, CTNNB1, CTSD, CXCL1, CXCL12, CXCL14, CXCL16, CXCL5, CXCL8, CYP11A1, CYP17A1, CYP2A13, CYP2A6, CYP2C18, CYP2C19, CYP2C9, CYP2D6, CYP2S1, CYP3A4, CYP3A7, CYP46A1, CYP4A11, DAPK1, DDR1, DDR2, DFFA, DGAT1, DHPS, DHRS4, DIABLO, DKK1, DNMT1, DNMT3B, DOT1L, DPYD, DYRK1A, DYRK2, ECE1, EEF2, EGF, EGFR, EGLN1, EHMT1, EHMT2, EIF2A, EIF2AK2, EIF2S1, EIF4EBP1, EIF4G1, EIF5A, EIF5A2, ELK1, ENOX2, EPHA1, EPHA10, EPHA2, EPHA3, EPHA4, EPHA5, EPHA7, EPHB1, EPHB2, EPHB3, EPHB4, ERBB2, ERBB3, ERBB4, ERN1, ESR1, ESR2, ESRRA, ESRRG, ETV4, F2, F5, FADD, FAS, FASLG, FBP1, FER, FES, FGF23, FGFR1, FGFR2, FGFR3, FGR, FIP1L1, FKBP1A, FKBP1B, FKBP2, FKBP3, FKBP4, FLT1, FLT3, FLT4, FN1, FOS, FOSB, FOXO1, FOXO3, FOXO4, FTO, FYN, G6PD, GABRR1, GADD45A, GAK, GC, GCLM, GFUS, GLI1, GNAL, GNAS, GPC1, GPC4, GPC6, GPI, GPRC5A, GRIN1, GRIN2A, GRIN3A, GRK4, GRK6, GRM2, GRM5, GRN, GSK3A, GSK3B, GSR, GSS, GSTM1, GSTP1, GUCY1A1, H2AX, H3-4, H4C16, HAGH, HAGHL, HASPIN, HCK, HDAC1, HDAC11, HDAC2, HDAC3, HDAC4, HDAC5, HDAC6, HDAC7, HDAC8, HDAC9, HGF, HIBCH, HIF1A, HIF1AN, HMOX1, HNF4A, HRH1, HSD11B2, HSD17B1, HSD3B1, HSF1, HSPA1A, HSPA9, HSPB1, HSPG2, IGF1, IGF1R, IGF2, IKBKB, IL1B, IL24, INCENP, INS, IQCB1, IRAK1, IRAK4, IRF1, IRS1, ITGB1, ITK, JAK1, JAK2, JAK3, JUN, JUNB, JUND, KARS1, KCNH2, KDM1A, KDM1B, KDM3B, KDM4A, KDM4C, KDM4D, KDM5A, KDM5B, KDM5C, KDM6A, KDM7A, KDM8, KDR, KIT, LACTB2, LCK, LCN2, LCP2, LGALS3, LIMK1, LIMK2, LIPC, LMNA, LMNB1, LRP1, LRP2, LRP8, LTA4H, LTF, LYN, LYZ, MAGEA1, MAL, MALT1, MAOB, MAP1LC3B, MAP2K1, MAP2K2, MAP2K5, MAP3K10, MAP3K11, MAP3K20, MAP3K3, MAP3K5, MAP3K7, MAP4K4, MAP4K5, MAPK1, MAPK10, MAPK14, MAPK3, MAPK8, MAPK8IP1, MAPK9, MARK2, MARK3, MARK4, MAT2B, MATK, MBD2, MBLAC2, MCL1, MELK, MERTK, MET, MGMT, MIF, MINK1, MLH1, MME, MMP1, MMP2, MNAT1, MPO, MSH2, MT3, MTOR, MYD88, MYH1, MYH11, MYH2, MYH4, MYH7, MYH7B, MYH8, MYH9, MYL9, MYLK, MYLK2, MYO15A, MYO18A, MYO18B, MYO1C, MYO1D, MYO1E, MYO1F, MYO1G, MYO5A, MYO5B, MYO5C, MYO6, MYO7A, MYO9A, MYT1, NAMPT, NANOG, NBN, NCOA3, NCOR1, NFE2L2, NFKB1, NFKBIA, NFKBIB, NLK, NOS2, NOS3, NOTCH1, NPM1, NPM2, NQO1, NQO2, NR0B1, NR1H2, NR1H3, NR1H4, NR1I2, NR1I3, NR3C1, NR3C2, NSDHL, NT5E, NTRK1, NTRK2, NTRK3, NUAK1, OGDH, OGFOD1, OLR1, PAK1, PAK2, PARP1, PCNA, PDCD4, PDCD5, PDE3B, PDE4B, PDE4D, PDE7A, PDE8A, PDE9A, PDGFB, PDGFRA, PDGFRB, PDPK1, PER2, PEX19, PFKFB1, PFKFB2, PFKFB3, PFKFB4, PFKL, PFKM, PFKP, PGD, PGR, PHF2, PHF8, PHKG1, PHKG2, PIK3C2A, PIK3C2B, PIK3C3, PIK3CA, PIK3CB, PIK3CD, PIK3CG, PIM1, PIN1, PKLR, PKM, PKMYT1, PKN1, PLAT, PLAU, PLCG1, PMEPA1, PML, PNKD, POLDIP3, PON1, POR, POTEE, POTEF, POTEI, POTEJ, PPARA, PPARG, PPARGC1A, PPIA, PPP2CA, PPP2R5D, PRDX2, PRKAA1, PRKAA2, PRKCA, PRKCB, PRKCD, PRKCE, PRKCH, PRKCQ, PRKCZ, PRKD1, PRKD3, PRKDC, PRSS1, PSEN2, PTEN, PTGS2, PTK2, PTK6, PTPN6, PXDN, PXN, PYGB, PYGL, PYGM, RAB13, RAF1, RAP1GAP, RARA, RARB, RARG, RASSF1, RB1, RBL2, RBP1, RBP5, RDH11, RDH12, RDH13, RDH5, RELA, REST, RET, RHEB, RIN1, RIPK2, RNASEL, ROCK2, RORA, RORC, RPS6, RPS6KA1, RPS6KA2, RPS6KA3, RPS6KA6, RPS6KB1, RPS6KB2, RPTOR, RXRA, RXRB, RXRG, RYR1, SAT1, SAT2, SCARA3, SCGB3A1, SCN3A, SCN5A, SDC1, SDC2, SDC4, SDHA, SDR16C5, SDR42E1, SERPINA1, SERPINB5, SERPIND1, SERPINE1, SFRP5, SGK1, SIK1, SIK2, SIRT1, SIRT2, SIRT3, SKP2, SLC25A4, SLC25A6, SLC2A1, SLC39A6, SLC7A11, SLK, SMAD1, SMAD2, SMAD3, SMAD5, SMAD9, SMC1A, SMG1, SMS, SNAI1, SNCA, SOCS1, SOCS3, SOD2, SP1, SPHK1, SPTAN1, SRC, SREBF1, SREBF2, SRM, SRPK2, STAT1, STAT3, STAT5B, STK11, STK17B, STK24, STK3, STK36, STK4, STRA6, SULT1A1, SULT1A2, SULT1A3, SULT1E1, SYK, TBK1, TEC, TERT, TESK1, TF, TFAP2A, TFAP2C, TFPI2, TGFA, TGFB1, TGFB2, TGFBR1, TGFBR2, TGM2, THBS1, THBS2, THBS4, TIGAR, TLR2, TLR4, TNF, TNFRSF10B, TNFSF10, TNK2, TNKS2, TOP1, TOP2A, TP53, TP63, TP73, TRIM28, TRIM54, TSC2, TTK, TTR, TUFM, TXK, TXNRD1, TYK2, TYMS, UGT1A10, UGT1A7, UGT2B10, UGT2B15, UGT3A2, UGT8, ULK1, ULK3, VASP, VDR, VEGFA, VMP1, WEE1, WIF1, XAB2, XAF1, XBP1, YARS1, YARS2, YES1, YY2, ZAP70
